Source: Rummagene, which extracts columns of genes from supplementary tables. Genes are given as human symbols even where the study used another organism, and not in the table's order.

Genes (32): ABCB1 ABCC2 ABCG2 CYP1A1 CYP1A2 CYP2A6 CYP2B6 CYP2C19 CYP2C8 CYP2C9 CYP2D6 CYP2E1 CYP3A4 CYP3A5 DPYD GSTM1 GSTP1 GSTT1 NAT1 NAT2 SLC15A2 SLC22A1 SLC22A2 SLC22A6 SLCO1B1 SLCO1B3 SULT1A1 TPMT UGT1A1 UGT2B15 UGT2B17 UGT2B7
Column: jitc-14-1-s002.pdf-91-Gene

Genes (18): ABCB8 ABCC12 ABCC3 ABCC4 AHR ALDH4A1 ALDH5A1 ALDH6A1 CES1 CES2 CYP7A1 EPHX1 FMO3 GSTA1 GSTA2 GSTA3 GSTA4 GSTA5
Column: jitc-14-1-s002.pdf-92-Gene_Symbol

Genes (19): GSTM2 GSTM3 GSTM4 GSTO1 GSTO2 GSTT2 SLC10A1 SLC15A1 SLC22A11 SLC22A8 SLC7A5 SLCO1A2 SLCO2B1 SULT1A2 SULT1A3 SULT1B1 UGT1A3 UGT1A6 UGT1A7
Column: jitc-14-1-s002.pdf-93-Gene_Symbol

Genes (19): ABCA1 ABCA4 ABCB11 ABCB4 ABCB5 ABCB6 ABCB7 ABCC1 ABCC10 ABCC11 ABCC5 ABCC6 ABCC8 UGT1A8 UGT1A9 UGT2A1 UGT2B11 UGT2B28 UGT2B4
Column: jitc-14-1-s002.pdf-94-Gene_Symbol

Genes (19): ABCC9 ABCG1 ADH1A ADH1B ADH1C ADH4 ADH5 ADH6 ADH7 ALDH1A1 ALDH1A2 ALDH1A3 ALDH1B1 ALDH2 ALDH3A1 ALDH3A2 ALDH3B1 ALDH3B2 ALDH7A1
Column: jitc-14-1-s002.pdf-95-Gene_Symbol

Genes (18): ALDH8A1 ALDH9A1 AOX1 ARNT CBR1 CBR3 CDA CYB5R3 CYP11A1 CYP11B1 CYP11B2 CYP17A1 CYP1B1 CYP20A1 CYP21A2 CYP24A1 CYP26A1 CYP27A1
Column: jitc-14-1-s002.pdf-96-Gene_Symbol

Genes (19): CYP2A13 CYP2A7 CYP2C18 CYP2F1 CYP2J2 CYP39A1 CYP3A43 CYP3A7 CYP4B1 CYP4F11 CYP51A1 EPHX2 FMO1 FMO2 FMO4 FMO5 GPX2 GPX3 GPX7
Column: jitc-14-1-s002.pdf-97-Gene_Symbol

Genes (19): GSR GSTK1 GSTM5 GSTZ1 NNMT NR1I2 NR1I3 PNMT PON1 PON2 PON3 POR PPARD PPARG RXRA SLC10A2 SLC13A1 SLC13A2 SLC13A3
Column: jitc-14-1-s002.pdf-98-Gene_Symbol

Genes (18): SLC16A1 SLC19A1 SLC22A10 SLC22A12 SLC22A13 SLC22A14 SLC22A15 SLC22A16 SLC22A17 SLC22A3 SLC22A4 SLC22A5 SLC22A7 SLC22A9 SLC27A1 SLC28A1 SLC28A2 SLC67A1
Column: jitc-14-1-s002.pdf-99-Gene_Symbol

Genes (18): SLC28A3 SLC29A1 SLC29A2 SLC2A4 SLC2A5 SLC5A6 SLC6A6 SLC7A8 SLCO1C1 SLCO2A1 SLCO3A1 SLCO4A1 SLCO4C1 SLCO5A1 SLCO6A1 SULT1C2 SULT1E1 SULT2A1
Column: jitc-14-1-s002.pdf-100-Gene_Symbol

Genes (18): ARSA CAT CHST8 CYP19A1 CYP26C1 CYP27B1 CYP2R1 CYP2S1 CYP46A1 CYP4A11 CYP4F12 CYP4F2 SULT2B1 TAP1 UGT1A10 UGT1A4 UGT1A5 UGT2B10
Column: jitc-14-1-s002.pdf-101-Gene_Symbol

Genes (18): CYP4F3 CYP4F8 CYP4Z1 CYP7B1 CYP8B1 DHRS13 DHRS2 GPX1 GPX4 GPX5 GPX6 GSS GSTCD HNF4A HNMT HSD11B1 HSD17B11 HSD17B14
Column: jitc-14-1-s002.pdf-102-Gene_Symbol

Genes (19): ADHFE1 MGST1 MGST2 MGST3 MPO NOS1 NOS2 NOS3 PPARA SERPINA7 SLC7A7 SOD1 SOD2 SOD3 SULF1 SULT4A1 TAP2 UGT8 XDH
Column: jitc-14-1-s002.pdf-103-Gene_Symbol

Genes (18): CHST1 CHST10 CHST11 CHST12 CHST13 CHST2 CHST3 CHST4 CHST5 CHST6 CHST7 CHST9 CYP2D7 DDO DHRS1 DHRS12 DHRS3 DHRS4
Column: jitc-14-1-s002.pdf-104-Gene_Symbol

Genes (16): ATP7A DHRS4L2 DHRS7 DHRS7B DHRS7C DHRS9 DHRSX DPEP1 HAGH IAPP KCNJ11 MAT1A METAP1 PDE3A PDE3B PLGLB1
Column: jitc-14-1-s002.pdf-105-Gene_Symbol

Paper: PMC12829384
